Paper: PMC4415583
Gene lists read by software from the paper's tables and supplementary files (Rummagene). Names were converted to human gene symbols, whatever the organism studied; row order is not kept.

Column: mv-v21-461.pdf-8-Unnamed_0
Genes (9): CRB1, EYS, BBS1, KCNV2, FAM161A, CNGA3, CNGB3, MERTK, CHM

Column: mv-v21-461.pdf-9-NR2E3
Genes (8): PDE6A, RPGR, RP1, PDE6C, RPE65, RHO, PRPH2, TRPM1
